Paper: PMC7768644
Gene lists read by software from the paper's tables and supplementary files (Rummagene). Names were converted to human gene symbols, whatever the organism studied; row order is not kept.

Column: 12886_2020_Article_1745.nxml--Unnamed_0
Caption: 18 out of 48 cytokines that reached the level of significance in concentration (Table **3**)  Cytokines with significant difference in case of RD. * p < 0.05; ** p < 0.01; *** p < 0.001IL-6IL-16IFN-gammaMCP-1MIFIL-8eotaxinCTACKIP-10SCGF-betaSDF-1alphaVEGFIL-18IL-2RalphaIL-17HGFBeta-NGFMIG
Genes (13): CCL11 CCL2 CCL27 CXCL10 CXCL9 HGF IFNG IL17A IL18 IL6 MIF NGF VEGFA
